Paper: PMC8964493
Gene lists read by software from the paper's tables and supplementary files (Rummagene). Names were converted to human gene symbols, whatever the organism studied; row order is not kept.

Column: DataSheet_1.docx-1-Gene
Caption: negative control (si-NC) were purchased from Tsingke (Shanghai, China); their sequences are listed in **Table S1**  Click here for additional data file
Genes (7): ADAM17, HLA-A, HLA-B, HLA-C, HLA-E, HLA-G, NCAPG
